Paper: PMC4848896
Source: Rummagene, which extracts columns of genes from supplementary tables. Genes are given as human symbols even where the study used another organism, and not in the table's order.

Column: ijms-17-00440.nxml--Mutated_Genes
Caption: therapy, as exemplified by the use of FLT3 inhibitors in FLT3-ITD positive secondary AML. **Table 2**  Recurrent mutations in myelodysplastic syndrome with prognostic and treatment implicationsDNA methylationTET2DNMT3AIDH1/IDH2Histone modificationEZH2ASXL1UTXRNA splicingSF3B1SRSF2ZRSR2U2AF1TranscriptionRUNX1BCOR/BCORL1ETV6SETBP1GATA2DNA repairTP53Signal transductionJAK2FLT3KITCBLRAS pathwayCohesin complexSTAG2RAD21SMC3
Genes (21): ASXL1, CBL, DNMT3A, ETV6, EZH2, FLT3, GATA2, JAK2, KDM6A, KIT, RAD21, RUNX1, SETBP1, SF3B1, SMC3, SRSF2, STAG2, TET2, TP53, U2AF1, ZRSR2
